Gene lists read by software from the paper's tables and supplementary files (Rummagene). Names were converted to human gene symbols, whatever the organism studied; row order is not kept.

Genes (212): ABHD3, ABHD4, ACHE, ACP6, AGK, AGPAT1, AGPAT2, AGPAT3, AGPAT4, AGPAT5, ALPI, ARF1, ARF3, AWAT2, BCHE, BMX, CDIPT, CDS1, CDS2, CEPT1, CHAT, CHKA, CHKB, CHPT1, CPNE1, CPNE3, CPNE6, CPNE7, CRLS1, CSNK2A1, CSNK2A2, CSNK2B, DDHD1, DDHD2, DGAT1, DGAT2, DGAT2L6, ENPP6, ETNK1, ETNK2, ETNPPL, FIG4, GDE1, GDPD1, GDPD3, GDPD5, GNPAT, GPAM, GPAT2, GPAT3, GPAT4, GPCPD1, GPD1, GPD1L, GPD2, HADHA, HADHB, INPP4A, INPP4B, INPP5D, INPP5E, INPP5F, INPP5J, INPP5K, INPPL1, LCLAT1, LIPH, LIPI, LPCAT1, LPCAT2, LPCAT3, LPCAT4, LPGAT1, LPIN1, LPIN2, LPIN3, MBOAT1, MBOAT2, MBOAT7, MFSD2A, MGLL, MIGA1, MIGA2, MTM1, MTMR1, MTMR10, MTMR12, MTMR14, MTMR2, MTMR3, MTMR4, MTMR6, MTMR7, MTMR8, MTMR9, OCRL, OSBPL10, OSBPL5, OSBPL8, PCTP, PCYT1A, PCYT1B, PCYT2, PEMT, PGP, PGS1, PHOSPHO1, PI4K2A, PI4K2B, PI4KA, PI4KB, PIK3C2A, PIK3C2B, PIK3C2G, PIK3C3, PIK3CA, PIK3CB, PIK3CD, PIK3CG, PIK3R1, PIK3R2, PIK3R3, PIK3R4, PIK3R5, PIK3R6, PIKFYVE, PIP4K2A, PIP4K2B, PIP4K2C, PIP4P1, PIP5K1A, PIP5K1B, PIP5K1C, PISD, PITPNB, PITPNM1, PITPNM2, PITPNM3, PLA1A, PLA2G10, PLA2G12A, PLA2G15, PLA2G1B, PLA2G2A, PLA2G2D, PLA2G2E, PLA2G2F, PLA2G3, PLA2G4A, PLA2G4B, PLA2G4C, PLA2G4D, PLA2G4E, PLA2G4F, PLA2G5, PLA2G6, PLA2R1, PLAAT1, PLAAT2, PLAAT3, PLAAT4, PLAAT5, PLB1, PLBD1, PLD1, PLD2, PLD3, PLD4, PLD6, PLEKHA1, PLEKHA2, PLEKHA3, PLEKHA4, PLEKHA5, PLEKHA6, PLEKHA8, PNPLA2, PNPLA3, PNPLA6, PNPLA7, PNPLA8, PTDSS1, PTDSS2, PTEN, PTPMT1, PTPN13, RAB14, RAB4A, RAB5A, RUFY1, SACM1L, SBF1, SBF2, SELENOI, SLC44A1, SLC44A2, SLC44A3, SLC44A4, SLC44A5, STARD10, STARD7, SYNJ1, SYNJ2, TAFAZZIN, TIPE1, TIPE2, TIPE3, TMEM86B, TNFAIP8, TPTE, TPTE2, VAC14
Column: 12931_2026_3822_MOESM9_ESM.xlsx-PLM_genes-gene

Genes (517): ABHD14B, ABT1, ACAP1, AHSA1, AKNA, AMD1, ANKRD12, ANKRD44, ANKZF1, ANXA2R, ARFGAP2, ARGLU1, ARHGAP15, ARHGAP45, ARHGDIB, ARHGEF1, ARID4B, ARID5A, ARID5B, ARL4C, ARPP19, ASF1A, ATF7IP, ATXN7, B2M, BAG2, BATF, BCAS2, BCL11B, BCLAF1, BIN1, BIN2, BIRC3, BSDC1, BTF3, BTG1, BTG2, BTN3A2, BUB3, C12orf57, C16orf54, C1orf56, C9orf78, CACYBP, CALM1, CAMK4, CAMLG, CASP8, CBLB, CCDC12, CCDC174, CCL5, CCND2, CCND3, CCNDBP1, CCNG1, CCNH, CCNL1, CCSER2, CD2, CD247, CD3D, CD3E, CD3G, CD48, CD5, CD69, CD7, CD96, CD99, CDC37L1, CDC42SE2, CDKN1B, CDKN2AIP, CELF2, CEMIP2, CENPC, CGGBP1, CIRBP, CLDND1, CLEC2D, CLK4, CMC2, CNBP, CNOT6L, CRBN, CREM, CRY1, CTSW, CXCR4, CYCS, CYLD, CYTIP, DBF4, DCK, DDIT4, DDX24, DDX27, DDX5, DDX6, DHX36, DNAJA1, DNAJB14, DNAJB6, DNAJB9, DNAJC9, DOCK8, DOK2, DUSP11, DYNLT3, EEF1A1, EEF1B2, EEF1D, EEF2, EIF1, EIF3F, EIF4A2, EIF4B, EIF5, ELF1, ELOVL5, EMB, EML4, EPC1, ERAP2, ERO1B, ETS1, EVL, FAM133B, FAM177A1, FAS, FAU, FCMR, FGFR1OP2, FKBP11, FNBP1, FUS, FYN, G3BP2, GALM, GATA3, GCC2, GIMAP1, GNB5, GNG2, GOLGA8B, GPATCH8, GPBP1, GPM6B, GPR171, GPR65, GTPBP1, GYPC, GZMA, GZMM, H2AZ1, H3-3B, H4C3, HAT1, HBP1, HECA, HERPUD2, HINT1, HLA-A, HLA-B, HLA-C, HLA-E, HLA-F, HMGB1, HMGB2, HNRNPA0, HNRNPA1, HNRNPUL1, HSP90AA1, HSP90AB1, HSPA8, HSPE1, ICAM3, ICOS, IDI1, IDS, IFI16, IKZF1, IKZF3, IL27RA, IL2RB, IL2RG, IL32, IL7R, INPP5D, IRF1, ISCA1, ISG20, ITGA4, ITK, ITM2A, ITPKB, JUNB, KANSL2, KHDC4, KIF20B, KIF2A, KLRB1, KMT2A, KMT2E, KPNA2, KRR1, LAT, LBH, LCK, LDLRAP1, LEPROTL1, LPIN1, LRRC8C, LTB, LUC7L3, LUZP1, MAF, MECP2, MED10, MED17, MED21, MED4, MED6, MIDEAS, MOB4, MPHOSPH8, MPZL3, MRFAP1, MRFAP1L1, MRPL1, MRPS30, MTERF4, MTFP1, MXD4, N4BP2L2, NAA16, NACA, NAP1L4, NASP, NCK1, NGDN, NKTR, NOP53, NOP56, NOP58, NPM1, NR1D2, NR3C1, NSD3, NUCLEOLIN, ODF2L, OFD1, OGA, OPTN, ORAI1, OXNAD1, P2RY10, PAIP2, PAPOLA, PARP8, PBX4, PBXIP1, PCNP, PCSK7, PDCD4, PDE4D, PDE7A, PHF1, PHF20, PIK3IP1, PIK3R1, PIM2, PITHD1, PLAAT4, PNISR, PNN, POLR2J3, POLR3E, PPHLN1, PPM1K, PPP1R2, PPP2R5C, PRDM1, PRKAA1, PRKCH, PRKX, PRPF38A, PRPF38B, PRPS1, PRRC2C, PTGER4, PTGES3, PTMA, PTPN22, PTPN7, PTPRC, PTTG1, PYHIN1, RACK1, RALGAPA1, RAN, RASGRP1, RBM38, RBM39, RBM4, RBM7, RBM8A, RCHY1, RESF1, RGS1, RHOF, RHOH, RIC8A, RICTOR, RNF113A, RNF115, RNF125, RNF138, RNF19A, RORA, RPL10, RPL10A, RPL11, RPL12, RPL13, RPL13A, RPL14, RPL15, RPL17, RPL18, RPL18A, RPL19, RPL21, RPL22, RPL23, RPL23A, RPL24, RPL26, RPL27, RPL27A, RPL28, RPL29, RPL3, RPL30, RPL31, RPL32, RPL34, RPL35, RPL35A, RPL36, RPL36AL, RPL37, RPL37A, RPL38, RPL39, RPL4, RPL41, RPL5, RPL6, RPL7, RPL7A, RPL7L1, RPL8, RPL9, RPLP0, RPLP1, RPLP2, RPS10, RPS11, RPS12, RPS13, RPS14, RPS15, RPS15A, RPS16, RPS17, RPS18, RPS19, RPS2, RPS20, RPS21, RPS23, RPS24, RPS25, RPS26, RPS27, RPS27A, RPS28, RPS29, RPS3, RPS3A, RPS4X, RPS5, RPS6, RPS7, RPS8, RPS9, RPSA, RSBN1, RSL24D1, RSRC2, RSRP1, RUNX3, S1PR4, SAMD3, SAMD9, SAP18, SARAF, SBDS, SC5D, SCAF11, SELENOK, SEPTIN1, SEPTIN6, SF1, SFXN1, SH2D1A, SH2D2A, SHFL, SIKE1, SIRAL2, SKAP1, SKP1, SLC16A1, SLC25A26, SLC25A38, SLC2A3, SLC38A1, SLC71A1, SMCHD1, SNRK, SNRPD2, SNRPN, SNTB2, SOD1, SP140, SPOCK2, SPSB3, SPTAN1, SRSF2, SRSF3, SRSF5, SRSF7, SRSF8, SS18L2, SSR2, ST3GAL1, STAT3, STAT4, STK17A, STK17B, STK4, SUB1, SVIP, SYNE2, SYTL2, SYTL3, TAF1D, TAF7, TAGAP, TARS3, TBCC, TBPL1, TC2N, TCF7, TCP1, TENT5C, TERF2IP, THUMPD1, TMC8, TMEM263, TNFAIP3, TNFAIP8, TNFRSF18, TNRC6B, TNRC6C, TOB1, TOMM7, TOPORS, TPT1, TRAPPC4, TRAT1, TRIR, TRMT10C, TSC22D3, TSEN54, TSPYL1, TSPYL2, TTC14, TTPAL, TUBA1A, TUBA4A, TUBB4B, TUT4, TXLNG, UBA52, UBB, UBE2D3, ULBP2, UQCRB, VAMP2, VPS37B, WDR74, WIPF1, YIPF5, YPEL5, YWHAQ, ZAP70, ZBTB35, ZC3HAV1, ZFP36, ZFP36L2, ZNF331, ZNF394, ZNF430, ZNF791
Column: 12931_2026_3822_MOESM10_ESM.xlsx-04_modgene_blue-gene_name

Genes (127): ADAM9, AGPAT2, AHCYL1, ANAPC11, ANXA4, APP, ARF3, ARL2, ARPIN, ASPH, ATP11A, ATP2A2, ATP5MF, ATP5PF, ATP6V0A1, BCAP31, BLVRA, CAMTA1, CANX, CD151, CD81, CHMP2A, CISD3, CLTA, CLTC, COA3, COX5B, COXFA4, CTNNA1, CTNND1, CUX1, CYBRD1, CYC1, CYP27A1, DNPH1, DRAM1, DUSP23, ELOB, EMP1, EPAS1, ETFB, FAM120A, FKBP2, FLOT1, FMNL2, FN1, GGCT, H1-0, HCFC1R1, HDLBP, HMGB3, HSD3B7, ICAM1, IL6R, INSR, ISOC2, JOSD2, LGALS3BP, LGMN, MAFG, MCRIP2, MGST1, MICOS10, MPZL1, MRPL23, MRPL24, MSRB2, MT-ND2, MT-ND4, MYOF, NAPRT, NCOR2, NDUFB2, NDUFB7, NDUFC2, NFIC, NIBAN2, NME1, OSBPL1A, PDXK, PEA15, PHLDA2, PHPT1, PLD3, PLXNB2, PRDX4, PRDX5, PSMB3, RASAL2, RHOB, ROGDI, RUNX1, SDC4, SELENOH, SERINC2, SESTD1, SGMS2, SIL1, SLC29A1, SLC44A1, SLX9, SMIM30, SNRNP25, SPAG9, SPINT1, SPINT2, SPP1, SRD5A3, ST14, SULT1A1, SWAP70, TCEAL4, TCEAL9, TMEM141, TMEM147, TMEM14C, TMEM205, TMEM258, TP53I3, TRIB1, TSPAN15, TSPAN3, TSPAN4, UQCC2, UQCR10, UQCR11, YIF1A
Column: 12931_2026_3822_MOESM10_ESM.xlsx-Sheet1-gene_name

Genes (304): ABHD2, ABLIM1, AFDN, AHCY, AHNAK, AKAP13, ALG5, ALKBH7, ANAPC11, ANKRD50, ANTKMT, AP1S1, APRT, ARFGEF3, ARHGAP32, ARHGEF37, ATP1A1, ATP2B4, ATP5F1D, ATP5MC1, ATP5MF, BBLN, BOLA1, BRPF3, C12orf57, C1QBP, C1orf53, CCDC167, CCDC85B, CDC42BPB, CDH1, CDYL2, CEBPB, CEMIP2, CENPX, CHCHD10, CHCHD2, CHD6, CHLSN, CIB1, CLMN, CMTM4, CNFN, CNNM4, COA3, COA6, COBL, COMTD1, COX17, COX5B, COX6A1, COX6C, COX7A2, COX8A, CPT1A, CREB3L2, CRIM1, CYC1, DAGLA, DCXR, DECR2, DENND11, DLG5, DNMBP, DNPH1, DOCK9, DPM3, DST, DUSP23, DYNC2I2, EBP, EEF1AKMT4, EIF5A, EXOSC5, FGD6, FLAD1, FLNB, FMNL2, FNBP1L, FOXK1, FOXO3, FRK, FYCO1, GAB2, GAMT, GGCT, GPX1, H2AJ, H6PD, HAGHL, HCFC1R1, HES4, HIPK2, HOOK1, HSPB1, HSPE1, IGF2R, INSR, ITPR3, ITPRIPL2, JTB, KIAA1671, KIF13A, KIF13B, KLF11, KLF13, KMT2D, KRT10, LAMTOR4, LIMK2, LRP6, LRRC61, LSM2, LSM7, LTAP1, LYPLA1, MACF1, MAML2, MAP3K9, MCRIP2, METTL26, MFHAS1, MGAT5, MICOS13, MIEN1, MPDU1, MRPL12, MRPL13, MRPL14, MRPL15, MRPL24, MRPL41, MRPL55, MRPS12, MRPS21, MRPS6, MSRB1, MYO10, MYO1B, MYO1D, MYO5B, MZT2B, NAA38, NAXE, NDUFB7, NDUFB9, NENF, NICOL1, NME1, NME3, NOTCH1, NOTCH2, NPM1, NPM3, NTHL1, NUDT14, NUDT8, NXT1, OXLD1, PAFAH1B3, PAXX, PCM1, PEX39, PFDN2, PHPT1, PIK3C2B, POLB, PPDPF, PPP1R14B, PPP1R35, PRDX2, PRDX4, PRDX5, PRR7, PSD3, PSENEN, PSMG3, PTPRF, PTPRS, RAB11FIP1, RACK1, RALGAPA2, REX1BD, ROMO1, RPL10A, RPL12, RPL13, RPL13A, RPL14, RPL18, RPL18A, RPL21, RPL22L1, RPL24, RPL26, RPL28, RPL29, RPL30, RPL32, RPL35, RPL35A, RPL36, RPL37, RPL39, RPL7A, RPL8, RPL9, RPLP0, RPP25L, RPS14, RPS15, RPS15A, RPS16, RPS18, RPS19, RPS2, RPS20, RPS21, RPS23, RPS24, RPS26, RPS27, RPS28, RPS29, RPS3, RPS3A, RPS4X, RPS5, RPS6, RPS8, RPS9, RPSA, S100A11, S100A13, S100A6, SAT2, SCAND1, SCRN1, SDHAF3, SDSL, SERF2, SESTD1, SFXN4, SIPA1L2, SLC12A2, SLC23A2, SLC25A10, SLC25A6, SLC50A1, SLC6A6, SLC9A1, SMAD3, SMIM22, SMIM29, SNRPB, SOCS7, SORL1, SPAG9, SPIRE1, SPTBN1, SRI, SRM, SSR4, SVIL, SYCE1L, SYNE2, TANC2, TBC1D16, TGFBR2, TIMM10, TIMM8B, TMEM141, TMEM160, TMEM164, TMEM238, TMEM256, TMEM9, TMSB10, TMTC2, TMUB1, TP53INP2, TPT1, TRAPPC6A, TRIM25, TRIO, TSPO, TXNDC17, UNC119B, UQCC2, UQCR10, UQCRH, UQCRQ, USP22, UTRN, VPS37D, WFS1, WNK1, YDJC, ZKSCAN8, ZMIZ1, ZNF106, ZNF618, ZNF664, ZNHIT1
Column: 12931_2026_3822_MOESM11_ESM.xlsx-modgene_green-modgene

Genes (211): A2M, ABI3BP, ACE, ACKR1, ADAMTS1, ADAMTS8, ADAMTSL2, ADGRL2, ADGRL4, ADH1B, ADRB2, AGER, AGTR2, ANGPT1, ANKRD1, AOC3, AOX1, APBB1, APLNR, ARHGAP23, ARHGAP31, BCL6B, BMP5, BTNL9, C14orf132, C7, CADM1, CALCRL, CAVIN2, CBX7, CCDC68, CD34, CD36, CD93, CDH5, CHRDL1, CLDN18, CLDN5, CLEC14A, CLEC3B, COL14A1, COX4I2, CPA3, CSPG4, CSRNP1, CTSG, CYGB, CYYR1, DEPP1, DES, DLL4, DUSP1, EBF4, EDN1, EDNRB, EGR1, EHD2, ELAPOR2, ELN, EMCN, ENG, ENPP2, EPAS1, ERG, ESAM, F2RL3, FABP4, FAM107A, FAM162B, FAM167B, FBLN5, FCN3, FGD5, FGFR4, FHL1, FMO2, FMO3, FOSB, FOXF1, FOXF2, FOXO1, FOXS1, FRZB, GAS6, GATA2, GDF10, GJA4, GNG11, GPC3, GPIHBP1, GPM6B, GRK5, HBA2, HBB, HEG1, HEYL, HIGD1B, HMCN1, HOXA5, HSPB7, IL33, INMT, ITGA1, ITGA8, ITIH5, KANK2, KCNK3, KDR, LAMA2, LAMC3, LDB2, LHFPL6, LIMS2, LRRC32, LSAMP, LTBP4, LYVE1, MAMDC2, MAOB, MEOX2, MFAP4, MGP, MMRN1, MMRN2, MOCS1, MS4A2, MYH11, NDN, NHSL1, NKD2, NPNT, NPR1, NPR3, NR2F1, NR2F2, NR4A1, NR4A3, OGN, PALM, PCDH12, PCDH17, PDK4, PECAM1, PGM5, PHACTR2, PID1, PIK3IP1, PLAC9, PLSCR4, PODXL, PPP1R14A, PPP1R15A, PRAG1, PRG4, PROS1, PRX, PTN, PTPRB, PTPRM, RAI2, RAMP2, RAMP3, RASL12, RCAN1, RERG, RGCC, RGS5, RHOJ, RNF144B, ROBO4, RTKN2, S1PR1, SCARA3, SCARA5, SCN4B, SCN7A, SELP, SEMA5A, SFTPC, SGCA, SLCO2A1, SLIT2, SLIT3, SORBS1, SOX18, SPARCL1, SRPX, SVEP1, SYNPO, TACC1, TAMALIN, TBX2, TBX4, TBX5, TEK, TGFBR3, THBD, TIE1, TMEM100, TMEM204, TMT1A, TNXB, TPSAB1, TPSB2, TPSD1, TSPAN18, UPK3B, VEGFD, VSTM4, VWF, ZFP36
Column: 12931_2026_3822_MOESM11_ESM.xlsx-modgene_red-modgene

Genes (1135): AASS, ABAT, ABCA3, ABCC3, ABCC6, ABHD14B, ABO, ABRACL, ACAD8, ACADS, ACADSB, ACOT7, ACOX2, ACSL5, ACSM3, ACSS1, ACSS2, ADA, ADCY3, ADCY9, ADGRD1, ADGRF4, ADGRF5, ADM, ADRA2A, ADRB1, AGMAT, AGPAT2, AGR3, AHCYL2, AK1, AK4, ALDH2, ALDH5A1, ALDH6A1, ALDOA, ALOX15B, ALPL, ALYREF, ANK3, ANKRD29, ANKRD65, ANLN, ANP32E, APLP2, APOBEC3B, APOD, APOH, AQP3, AQP4, AQP5, AQP7, ARHGAP11A, ARHGAP44, ARHGEF17, ARHGEF2, ARHGEF38, ARHGEF4, ARID3A, ARL6IP6, ARRB1, ARRDC2, ARRDC3, ARSD, ARSL, ARV1, ASAH1, ASAP1, ASAP3, ASF1B, ASPM, ATAD2, ATAD3C, ATOH8, ATP11A, ATP13A3, ATP13A4, ATP2A2, ATP2B1, ATP2C2, ATP8A1, AUNIP, AURKA, AURKB, AUTS2, AXIN2, B3GALNT1, B3GNT5, B3GNT8, B3GNT9, B4GALNT3, B4GALT1, B4GALT5, B4GAT1, BAG2, BAIAP2, BASP1, BCAM, BCAR3, BCL2L15, BID, BIRC5, BLACAT1, BLVRA, BMAL2, BMP2, BMP3, BNIPL, BOK, BRCA1, BRI3BP, BRIX1, BTBD9, BTC, BTG2, BUB1, BUB1B, BYSL, BZW2, C11orf96, C16orf89, C17orf58, C1orf116, C1orf198, C1orf21, C3, C4A, C4B, C4BPA, C9orf152, CA13, CA3, CABLES1, CACHD1, CACNA2D2, CACNB1, CADPS2, CALU, CAMK1D, CAMK2D, CAPN2, CAPN8, CAPN9, CAT, CBX2, CCDC137, CCDC34, CCNA2, CCNB1, CCNB2, CCND3, CCNE1, CCNF, CCNJL, CCT2, CCT3, CCT5, CCT6A, CD151, CD207, CD302, CD55, CD59, CDC20, CDC25A, CDC25C, CDC42BPA, CDC45, CDC6, CDC7, CDCA2, CDCA3, CDCA4, CDCA5, CDCA7, CDCA8, CDH15, CDH24, CDIP1, CDK1, CDK18, CDK6, CDKL2, CDKN2A, CDKN2C, CDKN3, CDT1, CEACAM6, CEBPA, CEBPD, CELF2, CENPA, CENPE, CENPF, CENPH, CENPI, CENPK, CENPM, CENPN, CENPQ, CENPU, CENPW, CEP55, CEP85, CFAP221, CFI, CFL2, CFTR, CGAS, CGNL1, CHAC1, CHAC2, CHAD, CHAF1A, CHAF1B, CHEK1, CHEK2, CHI3L2, CHIA, CIB2, CIP2A, CIRBP, CISH, CITED2, CKAP2, CKAP2L, CKAP4, CKS1B, CKS2, CLDN2, CLDN23, CLGN, CLIC3, CLIC5, CLIC6, CLSPN, CLTRN, CLU, CNR1, COCH, COL21A1, COL4A3, COL4A4, COXFA4L3, CPAMD8, CPD, CPM, CPNE2, CPQ, CRB3, CREB3L1, CRTAC1, CRY2, CRYM, CSE1L, CSRP2, CST3, CTF1, CTNNBIP1, CTSE, CTSH, CTSO, CTSV, CX3CL1, CXCL14, CXCL16, CXCL17, CYB5A, CYB5D2, CYBRD1, CYCS, CYFIP2, CYP4B1, CYP4V2, CYP4X1, CYS1, CYSTM1, DAAM2, DAPK1, DAPK2, DARS2, DBF4, DBN1, DDAH1, DDIAS, DDIT3, DDX11, DDX21, DDX39A, DEPDC1, DEPDC1B, DEPTOR, DERA, DHCR24, DHCR7, DHRS3, DKC1, DLC1, DLGAP5, DLX3, DMBT1, DMTN, DNA2, DNAJB4, DNAJC6, DNMT3B, DOK4, DPP4, DPYSL2, DRAM1, DSC2, DSCC1, DSG2, DSN1, DSP, DTL, DTX4, DTYMK, DUOX1, DUOXA1, DUSP14, DUSP6, E2F1, E2F2, E2F8, ECT2, EDA2R, EDEM1, EFCC1, EFNA1, EGLN3, EHF, EIF4EBP1, EIF5B, ELFN2, ELOVL6, ELOVL7, EMB, EME1, EMP2, ENC1, ENO1, ENPP4, ENPP5, ENTPD3, ENTREP1, EPDR1, EPHA4, EPHX1, EPHX2, EPOP, EPS8, ERCC6L, ERICH2, ERLN, ERMP1, ERN2, ERO1A, ERP27, ERVMER34-1, ESPL1, ESYT3, ETV1, ETV5, EVA1C, EXO1, EZH2, F12, FADS1, FADS2, FAM111B, FAM13A, FAM149A, FAM162A, FAM171A2, FAM171B, FAM184A, FANCI, FBP1, FBXO5, FCER1A, FCGRT, FCHO2, FEN1, FGD1, FGFR2, FGFR3, FHDC1, FHOD1, FIGNL1, FKBP10, FKBP4, FLRT3, FMO4, FMO5, FNDC10, FNDC3B, FNIP2, FOLR1, FOS, FOSL1, FOXA2, FOXM1, FOXQ1, FRAT1, FUCA1, FUT3, GALNT10, GALNT12, GALNT17, GALNT18, GAPDH, GAREM2, GATA6, GCH1, GDF15, GGCX, GGH, GGT6, GGTLC1, GINS1, GINS2, GJB1, GKN2, GLB1L2, GLOD5, GMNN, GMPR, GNA14, GNG7, GNPNAT1, GOLPH3L, GOLT1B, GPC4, GPD1L, GPI, GPR160, GPR39, GPRC5A, GPRC5C, GPRIN1, GRAMD2A, GSN, GTPBP4, GTSE1, H2AX, H2AZ1, H2BC11, HABP2, HAS3, HDGF, HELLS, HENMT1, HIF1A, HILPDA, HIP1, HJURP, HLF, HLTF, HMGA1, HMGB2, HMGCS1, HMMR, HNF1B, HNMT, HOMER2, HOPX, HPGD, HPRT1, HROB, HSD17B11, HSD17B4, HSD17B6, HSD17B8, HSP90AA1, HSP90B1, HSPA13, HSPA1B, HSPB8, HSPD1, HTR1D, ICAM1, ICAM5, IFITM2, IFT140, IGF2BP2, IGF2BP3, IL17RE, IL1R2, IL20RB, IL37, IL6R, IL6ST, ILDR1, INCENP, IQGAP3, IRX2, IRX3, IRX5, IRX6, ITGA9, ITGB1, ITGB6, ITM2B, ITPKB, IVD, JPT1, KBTBD11, KCNJ15, KCNK5, KCNMB4, KCNQ1, KCNQ3, KCNS3, KCTD3, KIAA0319L, KIF11, KIF14, KIF15, KIF18A, KIF18B, KIF20A, KIF20B, KIF22, KIF23, KIF2C, KIF3C, KIF4A, KIFC1, KLF15, KLF2, KLF9, KLHDC7A, KLHDC8B, KLHL5, KNDC1, KNSTRN, KNTC1, KPNA2, LAMB2, LAMP3, LARGE1, LARP6, LDAF1, LDHA, LDHD, LDLRAD3, LGALS3BP, LGR6, LIMCH1, LMAN1, LMNB1, LMNB2, LMO3, LMTK1, LNX2, LPCAT1, LPIN2, LPL, LRFN4, LRG1, LRIG1, LRIG3, LRP12, LRRC31, LRRC42, LRRK2, LRRN4, LTA4H, LTBP3, LTC4S, LY6K, LYPD3, MACROD2, MAD2L1, MAD2L2, MAGI3, MALL, MAOA, MAP3K6, MAP4K4, MAPK12, MARCKSL1, MARVELD2, MAST4, MASTL, MBIP, MCM10, MCM2, MCM3, MCM4, MCM5, MCM6, MCM7, MECOM, MED10, MEGF6, MEGF9, MELK, MELTF, MEST, MEX3A, MEX3D, MFSD2A, MGLL, MID1IP1, MINDY1, MIS18A, MIX23, MKI67, MLLT11, MLPH, MMD, MMP12, MMP24, MMP28, MOCOS, MPZL2, MR1, MRGBP, MRPL36, MRPS35, MS4A15, MSLN, MT1G, MT1H, MTARC2, MTFR2, MTHFD2, MTURN, MTUS1, MUC1, MUC21, MUCL3, MVP, MYBL2, MYBPHL, MYEOV, MYL6B, MYLIP, MYO19, MYOZ1, MZT1, NAMPT, NAPSA, NASP, NCALD, NCAPD2, NCAPG, NCAPG2, NCAPH, NCMAP, NDC1, NDC80, NDNF, NDRG2, NDUFS6, NEDD9, NEIL3, NEK2, NEMP1, NETO2, NFIX, NHERF2, NINJ2, NIPAL2, NIPAL3, NIPSNAP1, NKX2-1, NOD1, NOP53, NOP56, NOSTRIN, NPC2, NR3C2, NRARP, NRGN, NRM, NSUN2, NUDT1, NUDT12, NUDT2, NUF2, NUMBL, NUP155, NUP205, NUP210, NXPH4, OCLN, OLFM1, OPHN1, ORC1, ORC6, ORM1, ORMDL3, OSGIN2, OTULINL, OVGP1, P3H2, P3H4, P4HA1, PAICS, PAM, PARM1, PARP3, PAX9, PBK, PBXIP1, PCLAF, PCNA, PCP4L1, PDIA4, PDK1, PDZD2, PEBP4, PER1, PER3, PFDN4, PFKFB4, PFKP, PFN2, PGAM5, PGC, PGK1, PGM2, PHGDH, PHLDA3, PHYHD1, PIGR, PIMREG, PIP5K1B, PIP5KL1, PITPNM3, PITX1, PKIB, PKM, PKMYT1, PKP2, PLA2G10, PLA2G12B, PLA2G1B, PLA2G4F, PLCD1, PLCH1, PLD3, PLEK2, PLIN2, PLK1, PLK4, PLLP, PLOD2, PLPPR1, PLXNA2, PM20D2, PMAIP1, PMM1, PNMA1, PNMA2, PNP, POC1A, POGLUT3, POLE2, PON3, POU2F3, PPAT, PPFIBP2, PPIF, PPIL1, PPP1R12B, PPP1R13B, PPP1R1B, PPP2R5A, PRAME, PRDM16, PRKAA2, PRKCZ, PRKDC, PRODH, PRR11, PRR15L, PRSS12, PRTFDC1, PSAT1, PSPH, PSRC1, PTPN13, PTPRE, PTPRU, PTTG1, PUS7, PVR, PXMP4, PYGL, PYROXD2, QPCT, RAB27A, RAB7B, RAC3, RACGAP1, RAD21, RAD51, RAD51AP1, RAD54L, RALGPS2, RAN, RAP1GAP, RAPGEF5, RARA, RASGRF1, RASL11A, RBPMS, RCAN2, RCC1, RCOR2, RECQL, RECQL4, RFC2, RFC3, RFC4, RFC5, RFTN1, RGN, RHOBTB2, RHOBTB3, RHPN2, RILP, RIPK2, RMI2, RNASE1, RND3, RNF145, RNF39, RORC, ROS1, RPA3, RPL39L, RPP25, RPP40, RPS6KA2, RRM2, RTL5, RTN4RL1, SACK1A, SACK1D, SAP30, SAPCD2, SATB1, SCARB1, SCGB3A1, SCGB3A2, SCNN1B, SCNN1G, SCTR, SCUBE2, SDC1, SDR16C5, SEC14L4, SEC14L6, SEC23A, SEC61G, SECISBP2L, SELENBP1, SELENOI, SELENOP, SELENOW, SEMA3A, SEMA4A, SERINC5, SERPINA1, SERPINB5, SERPIND1, SERPINF2, SESN3, SFTA2, SFTPA1, SFTPA2, SFTPB, SFTPD, SGMS2, SGO2, SGPP2, SH2D4A, SH3BGRL2, SH3RF1, SHC3, SHCBP1, SHE, SHH, SHISA3, SHMT2, SHROOM3, SHROOM4, SIAE, SINHCAF, SKA1, SKA2, SKA3, SLAIN1, SLC12A8, SLC15A2, SLC16A1, SLC16A4, SLC16A5, SLC16A7, SLC1A7, SLC20A1, SLC22A3, SLC22A31, SLC25A4, SLC25A42, SLC26A9, SLC27A1, SLC27A3, SLC2A1, SLC34A2, SLC35A1, SLC35G2, SLC38A1, SLC38A2, SLC39A14, SLC39A8, SLC3A2, SLC41A1, SLC44A3, SLC44A4, SLC46A2, SLC46A3, SLC47A1, SLC49A3, SLC4A4, SLC52A1, SLC60A1, SLC6A8, SLC7A1, SLC7A5, SLC7A8, SLPI, SMARCD3, SMC1A, SMC4, SMDT1, SMIM1, SMIM10L2A, SMIM14, SMOX, SMPD1, SMPDL3B, SMS, SNED1, SNRPF, SNX25, SNX30, SNX6, SNX7, SOD3, SORBS2, SORCS2, SOX13, SPAG4, SPAG5, SPC24, SPC25, SPDEF, SPINDOC, SPINK5, SPRED2, SPRY1, SPRY2, SPRY4, SPTLC3, SQLE, ST3GAL1, ST3GAL4, ST3GAL5, ST6GALNAC1, ST6GALNAC4, STC1, STC2, STEAP1, STEAP4, STIL, STING1, STK32A, STMN1, STRIP2, STX19, STXBP1, STYK1, SULT1A1, SULT1C2, SUSD2, SUSD4, SV2A, SYBU, SYNE1, SYT1, TACC3, TAF13, TAPT1, TARS1, TBC1D2, TCEA3, TCF19, TCTA, TDRD10, TDRP, TEAD4, TEDC2, TEF, TESMIN, TFAP2A, TFRC, TIMELESS, TK1, TLCD2, TLE2, TLR3, TMBIM4, TMC5, TMEM106C, TMEM108, TMEM125, TMEM130, TMEM132A, TMEM14A, TMEM150A, TMEM163, TMEM171, TMEM243, TMEM263, TMEM37, TMEM38B, TMEM50B, TMEM63B, TMEM65, TMEM91, TMEM92, TMEM98, TMPO, TMPRSS2, TMX4, TNFRSF10C, TNFSF13, TNFSF15, TNNC1, TNNT1, TNS1, TNS2, TOB1, TONSL, TOP2A, TOPBP1, TPI1, TPPP, TPX2, TRERF1, TRIB3, TRIM2, TRIM68, TRIM8, TRIP13, TROAP, TRPC6, TSC22D1, TSC22D3, TSPAN3, TSPAN4, TST, TSTD1, TTK, TUBA1B, TUBA1C, TUBB, TUBB2B, TUBG1, TWF1, TXNIP, TYMS, UBE2C, UBE2S, UBE2T, UBL3, UBTD1, UBXN10, UCK2, UHRF1, UNC13B, UNG, USP27X, USP44, USP54, UST, VAMP8, VEPH1, VILL, VIPR1, VSIG2, VWA2, VWA5A, WASF1, WDHD1, WDR45B, WDR62, WDR76, WFDC2, WIF1, WLS, WWC1, WWC3, XPOT, XRCC2, YBX2, YEATS4, YPEL3, YWHAG, ZBTB16, ZBTB18, ZBTB7C, ZC3HAV1L, ZDHHC1, ZDHHC9, ZFAND2A, ZKSCAN1, ZNF229, ZNF239, ZNF300, ZNF385B, ZNF552, ZNF608, ZNF704, ZNF750, ZNF888, ZP3, ZWINT, ZYG11A
Column: 12931_2026_3822_MOESM11_ESM.xlsx-modgene_turquoise-modgene

Paper: PMC13673747
